Paper: PMC6403413
Gene lists read by software from the paper's tables and supplementary files (Rummagene). Names were converted to human gene symbols, whatever the organism studied; row order is not kept.

Column: main.nxml--Gene_Nearest_Genes
Caption: been focused on the genes of the “never been reported” biomarkers in Table 3. **Table 4**  Disease enrichment analysis for the genes of the “never been reported” biomarkersCDC42EP3FAM82A1PLCL1SATB2C3orf67TIFAZNF366CPA4ZNF679FIS1RABL5FAM49BSH3PXD2AAIFM2COL2A1SENP1MSI1KIF26AC14orf180NECAB2PTX4TELO2TMEM235ZBTB7CCTIFSDF2L1SEPT5GP1BBTBX1
Genes (19): MSI1, PHACTR3, DENND1A, CFAP20DC, TIFA, ZNF366, TRAF1, WDFY4, SH3PXD2A, PRDM16, TMEM235, PTPN22, NECAB2, ZNF679, CYRIB, AIFM2, CPA4, SDF2L1, PHF19

Column: main.nxml--Gene_name
Genes (29): TMEM235, TIFA, RMDN2, SATB2, CTIF, PTX4, COL2A1, ZNF679, CYRIB, C14orf180, SH3PXD2A, SEPTIN5, MSI1, FIS1, AIFM2, SENP1, TBX1, GP1BB, IFT22, ZNF366, NECAB2, CPA4, CFAP20DC, ZBTB7C, TELO2, PLCL1, KIF26A, CDC42EP3, SDF2L1
